Paper: PMC13674417
Gene lists read by software from the paper's tables and supplementary files (Rummagene). Names were converted to human gene symbols, whatever the organism studied; row order is not kept.

Column: IMO2-3-e70128-s002.xlsx-S3-Unnamed_3
Genes (106): AARS1, ADGRG1, ADGRG3, ADGRG5, AMFR, ARL2BP, ATP6V0D1, BBS2, BCAR1, CALB2, CAPN13, CAPN14, CARMIL2, CCDC102A, CCL17, CENPT, CETP, CFAP20, CFAP263, CFDP1, CIAPIN1, CMTR2, CNOT1, COG4, COQ9, CPNE2, CSNK2A2, CTCF, CTRB1, CTRB2, CTRL, CX3CL1, DOK4, DRC7, E2F4, EDC4, EHD3, ELMO3, ENKD1, EXOC3L1, EXOSC6, FA2H, FCSK, FHOD1, FSHR, GALNT14, GFOD2, GINS3, GLG1, GOT2, GTF2A1L, HERPUD1, HSD11B2, HYDIN, KATNB1, KCTD19, KIFC3, LBH, LCAT, LDHD, LHCGR, MATCAP1, MLKL, MMP15, MT3, MT4, MTSS2, NDRG4, NLRC5, NRN1L, NRXN1, NUDT21, NUP93, NUTF2, OGFOD1, PARD6A, PDPR, PLEKHG4, PLLP, POLR2C, PRMT7, PSKH1, PSME3IP1, RANBP10, RFWD3, RIPOR1, RSPRY1, SETD6, SF3B3, SLC12A3, SLC38A7, SLC7A6, SLC7A6OS, SLC9A5, SMPD3, ST3GAL2, STON1, TMEM208, TPPP3, UMOD, USB1, VAC14, WDR59, ZDHHC1, ZNF319, ZNRF1

Column: IMO2-3-e70128-s002.xlsx-S6-Unnamed_2
Genes (1028): A2M, AACS, ABAT, ABCA1, ABCA9, ABCG5, ABCG8, ABHD12B, ABHD6, ACAA1, ACACA, ACACB, ACAD11, ACAD9, ACAT2, ACE, ACKR4, ACLY, ACOX1, ACOX2, ACSBG2, ACSS2, ACTN2, ADAM19, ADAM22, ADAM32, ADAMTS1, ADAMTS10, ADAMTS17, ADAMTS2, ADAMTS5, ADAMTS9, ADAMTSL2, ADAMTSL3, ADAMTSL5, ADCY1, ADCY2, ADCY3, ADCY8, ADGRB3, ADH1C, ADH6, ADRA2A, ADSL, AEBP1, AFF2, AFF4, AFP, AGPAT1, AGPAT2, AGPAT3, AGPAT4, AGR2, AGXT2, AICDA, AK3, AK7, AKAP12, AKAP19, AKR1D1, ALDH1A1, ALDH3A2, ALDH9A1, AMPH, ANGPTL4, ANGPTL5, ANK1, ANKH, ANKRD24, ANKRD33B, ANKRD42, ANKRD9, ANO3, ANXA5, AOX1, APCDD1L, APLN, APOA1, APOC3, APOD, APOF, APOH, APOLD1, AREG, ARFGEF2, ARFGEF3, ARRDC3, ARTN, ASB5, ASB9, ASCL1, ASIC2, ASIC4, ASPM, ATF3, ATIC, ATP2B2, ATP6V0D2, ATP6V1C2, ATP6V1G3, ATP8B1, AXIN2, B3GNT2, B3GNT7, BAIAP2, BAIAP2L1, BCAS3, BCKDHB, BDKRB1, BDNF, BFSP2, BGN, BHLHE23, BHLHE40, BHLHE41, BMAL1, BMF, BMP3, BMP8A, BMPR1B, BUB1, C16orf89, C1QTNF5, C1QTNF7, C1QTNF8, C21orf58, C2CD2, C6orf58, C7, CA12, CA4, CA9, CABCOCO1, CALB1, CALB2, CALD1, CALR, CAMK1D, CAMK2G, CAMK2N1, CAPN5, CAPN9, CARD10, CARNS1, CASQ2, CASR, CAV1, CBX2, CCDC134, CCDC180, CCDC198, CCKAR, CCL4, CCN3, CCN5, CCND1, CD24, CD36, CD55, CDC20B, CDH1, CDH11, CDH22, CDHR1, CDK6, CDKN1A, CDKN2B, CDO1, CDR2, CDS1, CDX1, CEBPD, CELA3B, CELF5, CEMIP, CENPA, CENPO, CENPQ, CENPU, CEP126, CEP78, CETP, CFAP43, CFAP44, CFAP65, CFAP69, CFAP73, CFAP90, CFH, CGN, CGREF1, CHAD, CHRD, CHRDL2, CHRNB4, CIART, CIDEA, CIDEC, CILP2, CLCN2, CLDN15, CLDN5, CLDND1, CLPS, CLRN1, CNKSR2, CNTF, COL11A1, COL12A1, COL14A1, COL15A1, COL1A1, COL1A2, COL21A1, COL25A1, COL26A1, COL27A1, COL3A1, COL4A1, COL4A4, COL5A2, COL8A1, COLEC12, COLQ, COMMD1, COMP, COQ2, CORO2A, CORO6, CPNE4, CPT1A, CPXM1, CPZ, CRAT, CREB1, CREB3L1, CRELD2, CRNN, CRTAC1, CRX, CRY1, CRYAB, CRYL1, CS, CSF3R, CTHRC1, CTR9, CTSA, CTSK, CUBN, CX3CL1, CYP2C18, CYP39A1, CYP3A5, CYP4A22, CYP51A1, CYP7A1, CYP7B1, DAO, DBN1, DCHS1, DCTN1, DDIT4, DDX24, DGUOK, DHCR24, DHCR7, DHFR, DHTKD1, DIPK1C, DIS3L2, DLG3, DLGAP3, DLK1, DMP1, DNAAF6, DOC2B, DOCK4, DPP10, DRAXIN, DRD1, DRD4, DSC1, DSG2, DSP, DUSP5, DYDC2, DYNC2I1, DYNC2LI1, DYNLRB2, E2F2, EAF2, ECI2, EDNRA, EFCAB11, EFR3B, EGR1, EHF, ELAPOR2, ELMOD1, ELN, ELOVL1, ELOVL2, ELOVL5, ELOVL6, ENO2, ENPEP, ENPP2, ENPP7, EPDR1, EREG, ESR1, ESRP2, ESYT3, ETNK1, ETV4, EVPL, F12, FAAP100, FABP1, FABP3, FABP4, FADS1, FADS2, FADS6, FAM131A, FAM163A, FAM222A, FANCL, FAP, FAR1, FASN, FAT3, FAXDC2, FBLN1, FBN1, FBXO47, FDFT1, FDPS, FER1L6, FGA, FGB, FGF1, FGF13, FGF19, FGF2, FGF23, FHL2, FHL5, FKBP10, FKBP5, FMN2, FN1, FN3KRP, FNIP1, FOLR1, FOS, FOXB1, FOXI3, FPGS, FRK, FRMPD2, FRMPD4, FSHR, FST, FSTL1, FYB2, FZD2, FZD3, FZD7, G6PC1, G6PC2, GABRA3, GABRG1, GADL1, GAL3ST2, GALR3, GAPDH, GAS2L2, GASK1B, GATA3, GATA5, GATA6, GATM, GBE1, GBX2, GCG, GCH1, GCNT4, GCSH, GDF15, GDF6, GEM, GFRA2, GFRA3, GHR, GJA1, GJA5, GJB2, GKN2, GLDC, GLI1, GLRX, GLUD2, GLUL, GNB3, GNG2, GNG4, GNPAT, GPAM, GPC3, GPR153, GPR158, GPR37L1, GPRC5A, GPRC5B, GPX3, GREM1, GREM2, GRHL1, GRHL2, GRHL3, GRIA3, GRIP2, GRXCR1, GSTA2, GSTA3, GSTA4, GSTO2, GSTT1, HADHA, HADHB, HAO2, HBA1, HBE1, HBEGF, HBZ, HDAC9, HEBP2, HEPH, HEPHL1, HFM1, HGF, HIBADH, HKDC1, HMGCL, HMGCLL1, HMGCR, HMGCS1, HNF1B, HNF4A, HOATZ, HOXC8, HOXC9, HOXD3, HOXD4, HPX, HSD17B12, HSD17B7, HSD3B1, HSP90B1, HSPA5, HSPB9, HTATIP2, HTR1A, HTR1F, HTR2B, HTRA1, HUNK, HYOU1, IBSP, IDH3A, IDI2, IFT122, IFT140, IFT172, IFT38, IFT46, IFT54, IGDCC4, IGF1, IGFALS, IGFBP1, IGFBP2, IGFN1, IHH, IL11RA, IL13RA1, IL1B, IL1R1, IL20RA, IL4R, ILDR1, INAVA, INHBB, INPP5D, INSIG1, INSYN1, INSYN2A, IP6K3, IQCH, IRX2, IRX4, ISLR2, ISM1, ITGA2B, ITGA8, ITGAD, ITGB3, ITGB5, ITGB6, ITPKA, JAG1, JUN, KCND3, KCNE4, KCNH1, KCNH5, KCNJ16, KCNJ4, KCNK3, KCNMA1, KCNQ1, KDSR, KIF3C, KIF6, KIFAP3, KL, KLK7, KREMEN1, KRT10, KRT9, L2HGDH, LAMB3, LCAT, LDHA, LDHB, LECT2, LGR5, LGR6, LHX1, LHX5, LONRF1, LONRF3, LOX, LOXL1, LOXL2, LPAR1, LPAR2, LPAR3, LPAR6, LPIN1, LPIN2, LPL, LPO, LRFN2, LRFN5, LRIT1, LRP8, LRRC30, LRRC43, LRRTM1, LSS, LTBP2, LYPD2, LYPD6B, MACC1, MAFB, MAL2, MALRD1, MANF, MAP3K15, MCMDC2, MCOLN2, MED24, MEGF10, MEGF11, MEGF6, MEIOB, MELTF, MEPE, MEX3A, MEX3B, MFAP2, MGARP, MGAT5B, MGP, MGST3, MICALL2, MID1IP1, MKX, MMP1, MMP10, MMP11, MMP13, MMP16, MMP2, MMP27, MMP9, MMRN1, MRC2, MSMO1, MSS51, MST1R, MSX2, MTHFR, MTHFS, MTHFSD, MTMR7, MTR, MTTP, MTURN, MUSK, MUSTN1, MVD, MVK, MXD4, MXRA8, MYC, MYCBPAP, MYO1C, MYO1E, MYO1H, MYOM1, MYOT, NCAM1, NCAPH2, NCEH1, NCF2, NCS1, NDC80, NDP, NDRG4, NEFH, NEU2, NEU4, NEXN, NFIL3, NFKBIA, NHEJ1, NHLH1, NIPAL1, NIPAL4, NKX6-2, NOX1, NOXO1, NPAS2, NPFFR2, NPHP4, NPR2, NPTX1, NPY, NR0B1, NR1D1, NR1D2, NR2F1, NR4A1, NRAP, NRG1, NSDHL, NSUN7, NT5C2, NT5DC4, NTN1, NTSR1, NUDT8, NXPH2, OAT, ODAD4, OGFOD3, OMA1, ONECUT3, OPRK1, OR52B2, OSBPL3, OTOF, OTOP2, OTOP3, OTX2, OXTR, P2RX2, P4HA3, PAICS, PANX2, PAPLN, PAPPA2, PAPSS2, PASD1, PCDH7, PCK1, PCOLCE2, PDCD11, PDE10A, PDE11A, PDE4D, PDE8B, PDE9A, PDHA2, PDHB, PDIA2, PDIA4, PDIA6, PDILT, PDPN, PDPR, PDZD2, PELI2, PEMT, PER2, PER3, PES1, PEX11A, PFKM, PHGDH, PHKA2, PIGR, PINX1, PIPOX, PISD, PIWIL1, PKIA, PLB1, PLCD1, PLCH2, PLCXD3, PLEKHM1, PLIN2, PLK2, PLPP1, PLPP4, PLPP5, PLPPR4, PLTP, PLXDC2, PLXNB3, PMEL, PMEPA1, PMM1, PMVK, PNPLA2, PNPLA3, PODN, POMC, POPDC1, POU3F4, PPA1, PPARG, PPARGC1A, PPAT, PPP1R1A, PPP1R3B, PPP1R3C, PRC1, PREPL, PRKACB, PRKG1, PRKG2, PROCR, PRODH, PRRX2, PRSS35, PSAT1, PSME4, PSPH, PTGER2, PTGES, PTGFR, PTGR2, PXDNL, PYROXD2, R3HDM4, R3HDML, RAB19, RAB39A, RAB3C, RAD51C, RALGPS2, RASAL1, RASGRF1, RASL10B, RASL11B, RBBP8NL, RBFOX3, RBM38, RBM44, RCAN2, REN, RFX6, RGS2, RGS7, RGS8, RHBDF1, RHOBTB1, RHOBTB3, RHOQ, RHOV, RIBC1, RLN3, RMI2, RNF144A, RNF144B, RNF186, RNF19B, RNF216, RORC, RRS1, RSPH3, RUBCNL, RUSC2, SALL3, SAMD11, SATB2, SBSPON, SC5D, SCAMP1, SCARF2, SCG2, SCN4A, SCNN1B, SCNN1G, SCRT2, SDF2L1, SDSL, SELENOI, SEPTIN3, SEPTIN4, SERPINB2, SERPINB5, SERPINF1, SFRP1, SFRP4, SGK1, SGK2, SGK3, SGPP2, SGSM1, SHCBP1, SHH, SHISA3, SHMT1, SHOX2, SHROOM1, SIGLEC15, SIM1, SKOR1, SLC11A1, SLC12A3, SLC12A5, SLC13A5, SLC16A10, SLC16A3, SLC17A9, SLC20A1, SLC26A4, SLC28A2, SLC29A4, SLC34A1, SLC35E4, SLC38A3, SLC38A8, SLC5A12, SLC5A8, SLC5A9, SLC68A1, SLC6A14, SLC6A17, SLC6A19, SLC6A5, SLC7A10, SLC7A11, SLC7A14, SLC7A5, SLCO1A2, SLCO1B1, SLCO2A1, SLCO4C1, SLIT1, SLIT2, SLITRK4, SLURP1, SMAD7, SMAD9, SMOX, SMYD1, SOAT1, SOCS2, SORBS2, SOWAHA, SOX17, SOX7, SOX9, SP5, SPAG6, SPEG, SPINK2, SPINK4, SPINK5, SPINK7, SPON1, SPON2, SPP1, SQLE, SREBF1, SREBF2, SRM, SRPX, SSPN, SSTR1, SSTR4, STAB2, STAT2, STBD1, STC1, STON1, STON2, SUCNR1, SUSD5, SVOPL, SYCP2L, SYN3, SYNDIG1L, SYT6, SYT8, SYTL5, TAF1D, TBX18, TC2N, TCAP, TCF21, TCIRG1, TCTN1, TCTN3, TEKT1, TEKT2, TENT5A, TENT5D, TFAP2B, TFCP2L1, TGFA, TGM4, THBS2, THEMIS, THRSP, THSD7B, THUMPD2, TIMELESS, TIMP2, TIMP3, TLE1, TMC5, TMCC3, TMEM125, TMEM200A, TMEM221, TMEM43, TMEM45A, TMEM61, TMEM86A, TMEM9, TMOD1, TNC, TNFRSF10B, TNFRSF6B, TNFSF10, TNMD, TNNC2, TNNI2, TNNT3, TNR, TOGARAM2, TPD52L1, TPPP3, TRIM62, TRPA1, TRPC1, TRPC3, TRPC7, TRPM7, TRPV6, TSKU, TSPAN1, TSPAN6, TTC29, TTPA, TUBAL3, TULP1, TWIST1, TWIST2, TXNRD1, TXNRD2, TYMS, TYRP1, UBE2R2, UBE3D, UGT1A1, ULK1, ULK2, UMOD, UMODL1, UNC13C, UPK3BL1, USH1C, USH1G, USP13, UTP3, UTS2, UVRAG, VAT1, VEPH1, VIT, VSIG10, VSTM4, VWC2, WDR72, WFDC2, WFIKKN1, WIPI1, WNT11, WNT4, WNT5A, WNT5B, WNT7A, WSCD2, WWP1, ZFPM2, ZMAT4, ZNF488, ZSWIM1

Column: IMO2-3-e70128-s002.xlsx-S7-Table_S7_Candidate_functional_genes_identified_by_multiple_methods
Genes (11): CALB2, CETP, CX3CL1, FSHR, LCAT, NDRG4, PDPR, SLC12A3, STON1, TPPP3, UMOD
